Paper: PMC6072397
Source: Rummagene, which extracts columns of genes from supplementary tables. Genes are given as human symbols even where the study used another organism, and not in the table's order.

Column: or-40-03-1317.nxml--Gene
Caption: data were analyzed using the ΔΔCq method (8). The primers used are shown in **Table I**  The sequences of the PCR primers used in this studyGAPDHHOXA5E-cadherinN-cadherinVimentinCD44EpCAMLgr5CCND1CCNB1Ki67MMP2MMP7VEGFAVEGFR2EGFRABCC1ABCG2Caspase-3BCL2BECN1p21p53C-Mycβ-catenin
Genes (15): EGFR, ABCC1, MMP7, ABCG2, TCEAL1, CCNB1, MMP2, BCL2, CD44, HOXA5, GAPDH, KDR, BECN1, VEGFA, CCND1
